Paper: PMC7536065
Source: Rummagene, which extracts columns of genes from supplementary tables. Genes are given as human symbols even where the study used another organism, and not in the table's order.

Column: rsob-10-200126.nxml--gene
Caption: RNA molecules [67], both EZH2 and HNRNPK are prone to phase-separate (figure 3a and **table 1**)  Liquid–liquid Phase Separation (LLPS) propensity of PRC1 and PRC2 components. The score is Z-normalized and values >0 indicate that the protein is prone to phase-separateHNRNPKRING1JARD2SUZ12CBX2CBX4CBX8EZH2CBX6PHC1EEDRBBP4PHC2RING2BMI1PCGF2PHC3CBX7
Genes (16): BMI1 CBX2 CBX4 CBX6 CBX7 CBX8 EED EZH2 HNRNPK PCGF2 PHC1 PHC2 PHC3 RBBP4 RING1 SUZ12
